Paper: PMC7336674
Source: Rummagene, which extracts columns of genes from supplementary tables. Genes are given as human symbols even where the study used another organism, and not in the table's order.

Column: 40104_2020_Article_477.nxml--Target_genes
Caption: and primer specific for the nuclear-encoded reference gene PPIA was used for standardization (Table **1**)  Primer sequences for realtime PCR18SPPIAβ-actinγ-actinCOX1COX2COX3ND1ND2ND3ND4ND5ND6ND4LATP6ATP8CYTB
Genes (14): MT-ND1, MT-ND4L, MT-ND6, MT-ND5, MT-ND2, MT-CO3, PPIA, MT-ATP8, MT-ND4, MT-CO1, MT-CYB, MT-ND3, MT-ATP6, MT-CO2
